Paper: PMC2652435
Source: Rummagene, which extracts columns of genes from supplementary tables. Genes are given as human symbols even where the study used another organism, and not in the table's order.

Column: 1752-0509-3-20-S2.xls-Sheet1-Up-Regulated_Differentially_Expressed_Divergent_Genes
Caption: Days converge toward the gene expression levels of those under untreated ATRA condition (Figure **2**)  Additional file 2List of divergent genes along with magnitude of divergence. This file contains the complete list of identified divergent genes along with magnitude of log2 fold divergence  Click here for file
Genes (117): SMC6, CYSTM1, EBNA1BP2, CHCHD4, SLC67A1, SEMA4C, RP9, NOC3L, PEX26, ZNF227, NR2F2, CCNE1, DPH2, SHMT2, CEBPG, MED1, FANCA, NEIL3, CCND2, IARS1, GRB10, WDR4, ENSA, NKX3-1, NUDCD1, ASB2, BRCA1, SGO2, SLC16A5, LTA4H, ATOH8, CXCR2, PCLAF, EIF5B, NUDT14, PDAP1, LDHA, DUSP22, DNAJC12, DST, HBS1L, FABP5, KCNJ10, RAB31, SNRPF, SACS, CEP41, PDCD7, PPP1R18, CKS1B, CDCA5, FBXO25, ORC6, POC1A, LYRM4, MAK16, RERE, MTFR2, ITM2C, SKA1, PLK1, HAUS6, GSE1, MIA2, YWHAQ, CENPB, DTYMK, NSD2, DRC9, FUNDC2, ITGB1BP1, RPP30, TTK, ZNF385D, SKA3, JPT2, NLRX1, ITM2A, ORM1, SORT1, KIF20A, DLST, TFAP2C, DENND4A, PXMP2, WRN, CDC7, TRH, GIT2, PA2G4, ATAD2, EMP2, ZNRF1, VNN2, LILRB3, MIMS1, CFAP97, SHLD2, ZFP90, COPS8, ALS2, SNRPD1, BORCS5, RAB3D, DHFR, LANCL1, NUDT21, SYNGR1, CD6, ACTR2, MKRN1, IMMP2L, TP53I11, RRM2, CCT7, SLC40A1, SLC16A9
